Source: Rummagene, which extracts columns of genes from supplementary tables. Genes are given as human symbols even where the study used another organism, and not in the table's order.

Genes (295): CAMK1D KLF2 ARHGAP25 ATXN1L TWIST1 EFCAB5 TEFM ADK CTSK ARHGAP15 CHP1 CARS2 GOLPH3L ILRUN ABO SSH2 STN1 BET1L CETP FGFR1 CTSS SORT1 WNT16 PGF SHROOM3 MORN3 LIPA PRKAR1A SARS1 RRBP1 TMEM106B DDT INHBC RAB20 SLK FES PLPP3 CERS2 FN1 SCARB1 POLG2 MTF1 BMP1 APOA5 MCL1 RAB23 CARF ALDH2 FURIN LIPC BCAR1 DHX36 UMPS ERICH4 BCAP29 ARLN TLCD5 RNF114 MAT2A INKA1 PHTF1 CDH13 EIF6 AIDA CFDP1 IP6K2 RSBN1 ADAMTS7 RDX DDTL PPP2R3A CENPW N4BP2L2 FCHO1 SNX27 UFL1 ATG9B SMARCA4 IL20RB C1S ATP1B1 ZPR1 PSRC1 PCSK9 CORO6 NUDT5 ZNF827 HMBS EIF2B2 MSL2 ATP5MC1 CSK DDX59 BSND BCAM PROCR TGFB1 RAB5C FGD6 QTRT1 ZNF589 UBA7 LOX REST COG5 EDNRA EDEM2 GIT1 PHACTR1 MORF4L1 B3GNT8 ILF3 MAP3K11 HAUS6 CXCL12 MRPL11 DAG1 RGS19 DAGLB MFGE8 RAI1 SUSD2 THOC5 FIGN TOM1L2 UTP11 SREBF1 CAMP NME7 FAM177B TIMP2 IL6R MAP1S MYO9B BTBD16 PCCB TOMM40 NEK9 ARNT PECAM1 APEH GUCY1A1 RBM6 DXO TMEM116 TMEM150A CCDC97 ZEB2 ZKSCAN1 HGFAC KCNE2 VAMP5 MST1 HTRA1 BLTP3A LMAN1 GFPT1 FABP2 JCAD USP39 KCNH4 YIPF2 ICA1L SMAD7 PLCE1 HP KCNK5 TUBG2 WDR12 ROGDI SEMA5A ADH1B ARVCF PSMD4 CARM1 DMPK SLC37A4 NDUFA6 PREX1 KCNK7 PRRC2A ARHGEF26 SLC22A3 FHL5 GIGYF2 FHL3 MYO1F PPCS TRIM65 FNDC1 SLC5A3 KLHL35 NECTIN2 PTPN11 NREP CDC25A RNF123 SF3A3 TCEA2 MAGI3 XPO6 SIPA1 ATP2B1 MARCHF2 BCL2L15 CADM4 INPP5B NBEAL1 DMAC2 BAG2 AS3MT CCDC92 CAMSAP2 SLC2A12 WWP2 APOB ESYT3 AAGAB MTAP SNRPC MST1R TULP1 POC1B MRPS6 ZNF652 VCL ARHGAP42 SNF8 SLC22A1 NT5C2 DHX58 FER HECTD4 NOS3 MRAS CALCRL TTLL6 TBX20 CABIN1 PRKD2 GGCX TCF21 FLT1 MLH3 SORBS2 ADAMTSL4 ARL3 MIA3 NCK1 LPL GDPD5 GGT7 NAA25 HHIPL1 FDX1 SH2B3 TMED1 RRP1B TAF1A PDE5A RAB11B C9orf72 SPC24 PDCD11 CCDC181 UBE2Z MTHFD1L MON1A LPA DGKQ ECM1 LRP1 ATXN7L2 HORMAD1 COL6A3 QPCTL ITIH3 RIN1 MAPKAPK5 BROX C11orf68 MAN2A2 MXRA7 CELSR2 PHYHIP PDGFD GNGT2 FAM117B MIF DMWD BCKDHA DCLRE1B KANK2 GALNT4 LOXL4
Column: mmc7.xlsx-S6-Table_S6_Significant_Results_across_Four_Different_Methods

Genes (284): RAB20 PDE5A ZPR1 NOS3 ARLN JCAD ECM1 ATP2B1 VAMP5 MLH3 MRPS6 MIA3 HYAL1 ITIH3 COL6A3 DCLRE1B PSRC1 GGCX MAT2A ADK NT5C2 TBX20 PCSK9 CDC25A SUSD2 BSND CCDC92 SNRPC AGT RAB11B PCCB PHYHIP CENPW CADM4 UBE2Z FER IL20RB CAMSAP2 MRPL11 MST1R HORMAD1 INPP5B MTAP CALCRL PPCS WWP2 CXCL12 TAF1A SHANK3 GOLPH3L EDNRA HGFAC MORF4L1 MARCHF2 TOMM40 NECTIN2 XPO6 DDX59 EDEM2 QTRT1 SREBF1 FDX1 STN1 ATXN7L2 ARHGAP25 GIGYF2 SNX27 ILRUN INHBC TIMP2 CFDP1 TMEM150A PHTF1 ESYT3 CTSS SIPA1 SLC2A12 DMAC2 ADAMTS7 QPCTL UFL1 REST POLG2 FN1 MST1 CDH13 RAI1 MAN2A2 ZNF652 SPC24 FNDC1 RNF123 MAP3K11 TMED1 SMAD7 KCNK7 LIPA BCAP29 RAB23 TCF21 ATXN1L ILF3 EIF6 FIGN MORN3 SLC22A1 N4BP2L2 KLF2 DMPK TTLL6 RRBP1 SLC22A3 TULP1 ATP1B1 ARNT BROX RIN1 CORO6 EIF2B2 PRKAR1A WDR12 TUBG2 PPP2R3A PRPSAP2 DXO ARHGAP42 NEK9 APOF MIF PLPP3 MYO1F PROCR ABO MAGI3 PRRC2A POC1B ANGPTL4 SLK ATP5MC1 APEH CTRB2 UBA7 HTRA1 ARHGEF26 FLT1 ALDH2 NDUFA6 ARL3 DAG1 DDT WNT16 BCAM PDCD11 A4GNT PLCE1 FURIN TMEM106B PGF USP39 TOM1L2 ADH1B MAPKAPK5 GUCY1A1 IP6K2 BCL2L15 SLC5A3 PSMD4 GDPD5 EFCAB5 CAMK1D TMEM116 LMAN1 MAP1S MSL2 TEFM MTF1 BAG2 SF3A3 FCHO1 UMPS NBEAL1 C1S SNF8 LIPC CTSK CCDC97 ICA1L SIGLEC5 CARF RDX CETP LPL C11orf68 KANK2 LPA YIPF2 HECTD4 UTP11 CABIN1 IL6R PRKD2 C1R BCKDHA BLTP3A ARVCF NCK1 SSH2 ZNF827 TGFB1 BCAR1 SMARCA4 MON1A ZKSCAN1 LRP1 PREX1 WBP2 KCNE2 FGD6 CCDC181 DGKQ KLHL35 VAT1 GIT1 TWIST1 HMBS MRAS HP CELSR2 PTPN11 DHX36 BMP1 INKA1 ZNF589 CARM1 LOX SH2B3 GALNT4 FAM177B RBM6 COG5 RSBN1 KCNK5 COMT FGFR1 ATG9B MYO9B KCNH4 SORT1 PHACTR1 RAB5C SHROOM3 C9orf72 DDTL GGT7 BTBD16 HHIPL1 AIDA TIMD4 ZEB2 ARHGAP15 LOXL4 APOB APOA5 SCARB1 NUDT5 FABP2 SORBS2 SEMA5A DAGLB BET1L AAGAB B3GNT8 FHL3 PDGFD THOC5 NREP FES MLN FAM117B NAA25 CAMP ERICH4 GNGT2 CSK
Column: mmc7.xlsx-S6-Unnamed_1

Genes (136): MRPS6 LPA HHIPL1 CERS2 PRKD2 ARL3 GGCX LMAN1 ILRUN RGS19 RNF114 SEMA5A PSRC1 CFDP1 FHL5 TCEA2 ARHGEF26 FCHO1 SSH2 ARHGAP42 BMP1 INPP5B CELSR2 GALNT4 FGD6 PECAM1 MRAS SREBF1 TGFB1 DHX36 ESYT3 MORF4L1 TMEM116 DDX59 JCAD SORT1 SNF8 MAT2A KANK2 TAF1A GUCY1A1 DMPK SORBS2 TMEM106B UBE2Z DAGLB BSND NT5C2 TLCD5 MCL1 SIPA1 NME7 HP UTP11 EIF6 NEK9 CDC25A ARNT MARCHF2 PREX1 STN1 RRP1B ROGDI EIF2B2 DHX58 FIGN PHACTR1 BCAR1 GOLPH3L ZNF827 ADAMTSL4 CTSK FES MFGE8 BLTP3A ARLN RNF123 FAM117B CHP1 GIT1 WWP2 LIPA TCF21 HMBS SLC22A3 MAP1S THOC5 DMWD INKA1 UBA7 MST1 MAP3K11 ARVCF SCARB1 ALDH2 MIF CALCRL GFPT1 FAM177B LOXL4 NECTIN2 XPO6 LRP1 CDH13 LPL SLC5A3 NBEAL1 VCL MXRA7 PDE5A CCDC181 ADAMTS7 CARS2 CCDC92 BTBD16 FHL3 FER SLC37A4 AS3MT POC1B HAUS6 ATP1B1 RAB23 PRKAR1A MTAP MTHFD1L DDTL IL6R EFCAB5 TRIM65 SF3A3 RBM6 DDT PCSK9 KLHL35 CABIN1
Column: mmc8.xlsx-S7-Table_S7_Heterogeneity_Analysis_and_Egger_Intercept_Test_for_MR_Hits

Genes (305): GGCX DAG1 NEK9 ECM1 LRP1 COL6A3 CORO6 SEMA5A RAB11B ADH1B ZEB2 BCAP29 NDUFA6 COG5 PRPSAP2 SLK MAP1S SLC37A4 CDC25A CAMSAP2 DMWD FAM117B MST1R CETP ARL3 ALDH2 HTRA1 CXCL12 FN1 PLPP3 TTLL6 MAT2A CTSS DHX58 ANGPTL4 FABP2 POLG2 MRPL11 RAB20 TIMP2 ADK MYO9B PGF MST1 BSND NME7 APEH TRIM65 EDEM2 MTF1 MTAP GFPT1 APOB MORN3 HECTD4 AIDA PPCS IL6R UTP11 RNF114 NREP TMEM150A FDX1 KANK2 AS3MT TMED1 SORT1 DGKQ JCAD PTPN11 TEFM PSMD4 SUSD2 KCNK5 CAMP ADAMTS7 MAPKAPK5 VAMP5 CADM4 ARLN FHL5 LMAN1 HP ERICH4 SNF8 YIPF2 SHROOM3 TBX20 DCLRE1B ARNT TMEM116 IL20RB PSRC1 TULP1 EIF6 GOLPH3L B3GNT8 PDGFD N4BP2L2 FNDC1 AGT TLCD5 SHANK3 INKA1 SLC2A12 FURIN KCNE2 APOA5 HHIPL1 PCCB SMARCA4 TAF1A SIPA1 MAGI3 SNRPC NBEAL1 FGFR1 TCF21 MORF4L1 TUBG2 BLTP3A ATXN1L KCNK7 SREBF1 ZNF589 ZKSCAN1 RNF123 HORMAD1 ILRUN LPL WDR12 DMPK RIN1 NT5C2 WBP2 RDX LIPA RAI1 CALCRL UFL1 KCNH4 ABO FER ATG9B ATP1B1 SNX27 SORBS2 FES PREX1 QPCTL PHTF1 CSK XPO6 RBM6 BROX ARHGAP42 INHBC ARHGEF26 MAP3K11 CDH13 MRPS6 TCEA2 EFCAB5 PROCR INPP5B ILF3 RSBN1 BCL2L15 MIA3 PRKD2 CARM1 GIGYF2 CELSR2 MON1A KLF2 C1S CERS2 ICA1L TWIST1 KLHL35 MCL1 UMPS BCAR1 TMEM106B RGS19 C11orf68 AAGAB CARS2 ARVCF HYAL1 ZNF827 LPA PHYHIP BMP1 TOMM40 MXRA7 TOM1L2 GGT7 PHACTR1 UBE2Z A4GNT SMAD7 ROGDI CABIN1 EDNRA PRRC2A NAA25 RAB5C QTRT1 PLCE1 DXO SF3A3 LOX CAMK1D C9orf72 ARHGAP15 VAT1 FAM177B SH2B3 POC1B GNGT2 MYO1F BAG2 ESYT3 FGD6 WNT16 SPC24 GIT1 UBA7 BTBD16 SIGLEC5 CCDC97 ARHGAP25 NOS3 ZPR1 PPP2R3A DHX36 MTHFD1L HMBS MSL2 SLC5A3 RRP1B GUCY1A1 NECTIN2 PRKAR1A CFDP1 TGFB1 COMT CARF THOC5 BET1L HGFAC FHL3 DDX59 BCAM CCDC92 C1R SCARB1 SSH2 SLC22A3 FIGN RRBP1 FLT1 MLH3 PCSK9 USP39 VCL RAB23 ZNF652 ITIH3 GALNT4 PDCD11 IP6K2 CHP1 HAUS6 CCDC181 MAN2A2 DDTL CTSK DAGLB SLC22A1 WWP2 REST NUDT5 CENPW FCHO1 CTRB2 MFGE8 NCK1 STN1 BCKDHA GDPD5 PECAM1 LIPC EIF2B2 TIMD4 LOXL4 MRAS PDE5A ADAMTSL4 APOF ATXN7L2 MIF DDT ATP2B1
Column: mmc9.xlsx-S8-Table_S8_Colocalization_Analysis_for_MR_TWAS_PWAS_Hits

Genes (125): FN1 SIPA1 COL6A3 PDGFD ZPR1 ATP2B1 HHIPL1 RRBP1 CADM4 NUDT5 LRP1 DDX59 PPCS TCF21 RAB23 CELSR2 ADAMTSL4 POC1B PRKAR1A FER LIPA ATG9B JCAD MRPS6 INHBC C1S RIN1 SF3A3 LOX RRP1B TCEA2 BAG2 SHROOM3 UTP11 MRAS EIF2B2 SEMA5A CETP ITIH3 ROGDI THOC5 MAP1S DMPK PRPSAP2 GNGT2 C9orf72 APOB ARVCF LIPC HMBS CSK ADH1B PRKD2 MIA3 ILRUN BET1L NT5C2 TULP1 TWIST1 FIGN SNRPC DMWD N4BP2L2 MFGE8 ZNF827 PECAM1 FHL3 DAGLB C1R ANGPTL4 PSRC1 XPO6 RDX GFPT1 FCHO1 SCARB1 SORBS2 SHANK3 ARHGEF26 FGD6 CALCRL CDH13 MST1 TGFB1 ARHGAP42 RGS19 CHP1 DHX58 HTRA1 HAUS6 PHACTR1 RNF114 HGFAC LOXL4 WWP2 FES BSND STN1 SUSD2 MAN2A2 LMAN1 CAMK1D TMEM106B IP6K2 SLC37A4 SREBF1 ADAMTS7 CABIN1 KCNE2 FHL5 MORF4L1 GGCX DGKQ SLC5A3 FURIN SORT1 PHYHIP AAGAB KLHL35 BMP1 APOF MSL2 PCSK9 KLF2 IL6R
Column: mmc10.xlsx-S9-Table_S9_Evidence_for_136_Unique_Gene_Proteins_with_both_Cis-IV_and_Colocalization_Evidence

Genes (56): PHACTR1 ADH1B ILRUN CELSR2 RAB23 PSRC1 SIPA1 IL6R DMWD HHIPL1 WWP2 EIF2B2 HMBS LIPA SLC5A3 ARVCF PCSK9 CABIN1 MRPS6 ARHGAP42 DMPK ANGPTL4 JCAD RGS19 MRAS CHP1 NT5C2 SORT1 APOB MORF4L1 THOC5 DAGLB GGCX LOXL4 MAP1S TCF21 TCEA2 ARHGEF26 ADAMTS7 FIGN BSND MST1 RRP1B FCHO1 BMP1 POC1B CDH13 GFPT1 SEMA5A STN1 SLC37A4 FGD6 TGFB1 MFGE8 HTRA1 FES
Column: mmc11.xlsx-S10-Unnamed_1

Genes (32): FER CHP1 PDGFD LRP1 DMPK PCSK9 CAMK1D SREBF1 FN1 CALCRL NT5C2 PRKAR1A FURIN LMAN1 APOB C1R IL6R ITIH3 C1S SCARB1 GGCX FES DGKQ ADH1B ATP2B1 SF3A3 CETP TGFB1 RDX RRBP1 KCNE2 CSK
Column: mmc12.xlsx-S11-Unnamed_1; mmc12.xlsx-S11-Unnamed_8

Genes (17): IL6R PRKAR1A RRBP1 C1S LMAN1 ADH1B C1R LRP1 SCARB1 GGCX CETP PDGFD CSK TGFB1 FURIN NT5C2 FN1
Column: mmc12.xlsx-S11-Unnamed_7

Genes (44): ADAMTS7 CSK APOB FN1 FES LIPC MST1 LIPA LMAN1 CDH13 MFGE8 DAGLB PRKD2 DMPK CALCRL ADAMTSL4 C1R INHBC COL6A3 BMP1 GFPT1 SLC5A3 FURIN CAMK1D TULP1 SCARB1 FER GGCX PCSK9 C1S LRP1 HTRA1 IL6R HGFAC TGFB1 ADH1B CETP ANGPTL4 PDGFD CELSR2 KLHL35 LOX APOF ITIH3
Column: mmc13.xlsx-S12-Table_S12_Druggable_Genome_Classification_for_Top_MR_Hits; mmc13.xlsx-S12-Unnamed_2

Paper: PMC11233907 (part 2 of 2)
